Source: Rummagene, which extracts columns of genes from supplementary tables. Genes are given as human symbols even where the study used another organism, and not in the table's order.

Genes (5): ATG5 ATG12 ATG16L1 ULK1 MAP1LC3A
Column: fphar-12-670151.nxml--Gene
Caption: node betweenness ≥100, and closeness ≥0.4 were considered as major nodes (Figure 1C and **Table 4**)  Topological features of major nodesIL6AKT1TNFPPARGPTGS2STAT3NOS3CCND1ACENR3C1CASP3HPGDSARCCL2MMP9HSP90AA1MAPK14RENIL1BJUNESR1JAK2MAPK8RELAMTORIGF1RVCAM1PGRICAM1

Genes (29): IL6 REN ICAM1 ACE MAPK14 RELA VCAM1 NR3C1 STAT3 CASP3 PTGS2 PPARG HPGDS NOS3 PGR IGF1R HSP90AA1 MMP9 TNF CCL2 JUN AR AKT1 ESR1 MTOR JAK2 MAPK8 CCND1 IL1B
Column: fphar-12-670151.nxml--Major_nodes

Paper: PMC8193673
